Gene lists read by software from the paper's tables and supplementary files (Rummagene). Names were converted to human gene symbols, whatever the organism studied; row order is not kept.

Genes (5): APOE, APP, MAPT, PSEN1, PSEN2
Column: nihms721348.nxml--Gene_Affected
Caption: down in certain pathways supports the complexity of the role alternative splicing in AD (**Table 1**)  Alternatively spliced genes and their associated effects in ADAPPPSEN1PSEN2APOEMAPT

Paper: PMC4772657
